Paper: PMC3766266 (part 97 of 105)
Gene lists read by software from the paper's tables and supplementary files (Rummagene). Names were converted to human gene symbols, whatever the organism studied; row order is not kept.

Column: 1476-4598-12-70-S6.xlsx-c2_all_v3_1_symbols_7ARACNE_FAe-Unnamed_682
Genes (78): ACP5, ACVR1C, ADRA2B, ALS2, ARHGAP29, ATP11C, ATP5MK, BAZ1B, CCDC28B, CD3D, CDC50B, CELF4, CENPE, CITED4, CLIP1, CRYM, CTSC, DENND6B, DTL, DYRK3, EEF2KMT, EHF, EPOR, FBXO15, GADD45A, GCNT3, GLE1, GNS, GRIP2, HMMR, HTRA1, IGSF21, KHDRBS1, KNSTRN, LGALS3, LIX1L, LMCD1, LRPPRC, NR2F2, NR4A3, P2RX2, PBOV1, PDX1, PIN1, PLEC, PLPP1, POGLUT1, PPARGC1B, PRICKLE1, PRKCZ, PTHLH, PTPRN, PVALEF, RBMX, RIBC2, RNF128, RNF139, RNF41, RNF6, RPL36A, RPL7, RYBP, SEC31A, SLC29A3, SLC2A12, SLC46A1, SNRPA, SPANXB1, SRP54, TMEM164, TMOD3, TPI1, TRIM21, UCK2, UNC50, VTN, XCL2, ZFYVE26

Column: 1476-4598-12-70-S6.xlsx-c2_all_v3_1_symbols_7ARACNE_FAe-Unnamed_683
Genes (74): ABTB2, BAHCC1, BUB3, CD93, CLPTM1L, CNOT9, COL9A2, COX7C, CTRL, CXCL10, DPT, DRAM1, FBXL17, FBXO2, FRYL, FYCO1, GPCPD1, HNRNPR, HSPA4L, IRX4, ISM2, KDM8, KLHL2, KRTAP19-5, MCM3, MIS18BP1, MLYCD, MPP1, MTOR, MYO5B, NBR1, NCOR1, NDUFB11, OAS1, OPA1, PNMA2, PRDM10, PRDX1, PRPF31, PSMB8, PTGER2, PTGES, PTH1R, PTH2, RB1, REXO4, RFC1, RPS6KA2, SCAF11, SCOC, SELENBP1, SELENOP, SERBP1, SERINC1, SLC23A1, SLC35A3, SLC35F6, SNX2, SPC25, SPP1, STAP2, STAT1, STOM, SYT10, TAC1, TAS2R1, TBK1, TENM2, TEX261, TFAP4, TLCD5, TMEM52B, ZNF146, ZNF22

Column: 1476-4598-12-70-S6.xlsx-c2_all_v3_1_symbols_7ARACNE_FAe-Unnamed_684
Genes (72): AKNA, ANKRD53, APOE, ASAP3, ASPM, ATG12, ATXN1, BIVM, CENPC, CLSPN, COL15A1, COL18A1, CPNE8, CRLS1, CRY1, ECI2, ERGIC2, EXOSC2, F2RL2, FAM216A, FANCD2, FCER1A, FZD8, GOSR1, GSG1L, H1-10, H3C11, H4C11, HACD2, HJURP, HNRNPM, KIAA1217, LCN2, MYCBP2, NBN, NDFIP2, NEK6, NELFCD, NNMT, NOSIP, NPB, NXT1, PDLIM4, PEX11B, PLXNA2, PRKAR2A, PTGDR, PTH2R, RAD23A, RAP1GAP2, RDH11, RRAGD, SARNP, SART3, SLC22A16, SMIM12, SPRY1, STAT2, STC2, SYPL1, TACR2, TAF2, TMEM64, TOMM70, TRAF3IP3, UNC13C, USP22, USP25, VAV3, VPS37B, ZFAND1, ZNF34

Column: 1476-4598-12-70-S6.xlsx-c2_all_v3_1_symbols_7ARACNE_FAe-Unnamed_685
Genes (75): ACE, ALDH5A1, ANLN, ASL, BAG5, CAMK2G, CAPN1, CDV3, CEBPB, CHGA, COX7A1, DNA2, DNAJA1, DNASE1, FAM184A, FBXL3, HSPA1A, KCNJ14, KCNJ16, KCTD20, LAMTOR2, LARP7, MAGED2, MAP2K6, MAP3K20, METTL9, MSH6, MT3, MTSS1, NDUFA12, NDUFB5, NFIA, NGF, NR4A2, NRK, NUDT19, NUPR1, PAOX, PDCD2L, PLA2G4A, PNPLA8, POLR3B, PPIG, PREX1, PSMB3, RAB6C, RABIF, RBPMS, RCN3, RPL15, RTCA, SCD, SCGB1A1, SEMA3G, SEPTIN6, SH3D19, SLC16A3, SLC19A2, SLC2A1, SND1, SP100, STAT3, SYT17, TAC3, TIMM9, TRAIP, TRMT112, TTC39A, WARS1, ZBTB25, ZIC2, ZNF143, ZNF169, ZNF182, ZNF451

Column: 1476-4598-12-70-S6.xlsx-c2_all_v3_1_symbols_7ARACNE_FAe-Unnamed_686
Genes (72): ABI3, AGPAT3, BCL7C, CACYBP, CCDC138, CCT8, CHD5, COPS3, CPZ, CSNK1A1, CXCL16, DAPK1, EEF1E1, EGR2, ESRRG, FRAT1, FUBP1, GALNT12, GPC4, GYPC, H4C4, HIPK3, IL33R, IRF7, ITPKB, LOXL2, LRBA, MAP3K14, MEAF6, MLXIP, MYO1H, NOP2, NUMB, OTUD7B, PDZRN3, PIGZ, PIMREG, POLE3, POLR3K, PPEF2, PPP2R2B, PRG2, PRSS50, PRUNE1, RASSF3, RNF14, RWDD3, SGPL1, SLC45A4, SOX4, SP140L, SPAM1, SSBP3, SSH3, STAT5A, SUZ12, TACR1, TBX3, TEK, TIMM10, TMEM47, TNF, TPM3, TRAP1, TSC22D2, TTYH2, TXNL1, UCHL3, UTS2R, VPS8, WWC1, ZNF704

Column: 1476-4598-12-70-S6.xlsx-c2_all_v3_1_symbols_7ARACNE_FAe-Unnamed_687
Genes (73): ABCC11, ACTR1B, AHCTF1, AK3, ARAF, B4GALT6, CCR10, CCT7, CDKN2D, CDS1, CHD2, CSRNP2, CST5, DCAF6, DHX15, DLX2, DOC2B, DSG2, ESRRA, EVL, FAM199X, GNAI1, GOSR1, IL10RB, LCN2, MANF, MGAT2, MIDEAS, NBPF4, NDC1, NMD3, NOL8, NRDC, PANK1, PCDH20, PDE4D, PDGFA, PKD2, PRKAG3, PROCA1, PRRC2A, R3HDM1, RAC1, RASA2, RB1, REEP4, RPS3, RTN4RL2, RUVBL2, SATB2, SEC16A, SEH1L, SLC31A2, SNAP91, SNRK, STAM2, STARD10, STAT5B, STRIP1, STX16, TACR3, TFB2M, TFCP2, THYN1, TNFRSF11B, TTLL4, TXNDC12, UBE2G2, VPS13B, WNT1, XAGE1A, ZNF436, ZSCAN31

Column: 1476-4598-12-70-S6.xlsx-c2_all_v3_1_symbols_7ARACNE_FAe-Unnamed_688
Genes (73): ABCB8, ACOX2, AKT1S1, ALDOA, ALG1, APOLD1, ARHGAP17, ASAP1, BBS2, BDKRB2, BIRC3, BLOC1S6, CA11, CCDC163, CCDC167, CPQ, CXCL10, DAXX, DLX1, DTX4, EXOC6, EXOSC8, EXPH5, FIRRM, FSAF1, GADD45A, GCLC, H2AX, HYAL1, IL18, KCNQ2, KCTD9, KDM5C, KIT, MAGOHB, MCOLN2, MTA1, MXRA8, NKX2-2, OR1G1, PDE2A, PPP1R10, PRTFDC1, PSCA, PXK, RAC2, RAD50, RTKN2, SCAMP3, SH3BP2, SHMT2, SLC13A4, SLC1A5, SMIM26, SP110, SPTAN1, STIM1, STK4, STRN, STRN3, TACC2, TBXA2R, TBXT, TDRD7, TIMM9, TMBIM1, TMEM144, TOX2, TRIM24, TSC22D4, TYMS, URI1, USP22

Column: 1476-4598-12-70-S6.xlsx-c2_all_v3_1_symbols_7ARACNE_FAe-Unnamed_689
Genes (75): ACTR3, ALDH1A3, ARHGAP17, ATP6V1G2, BRIP1, CAPZA1, CCL11, CD63, CDKN1B, CDT1, CMTM4, COX7A2L, CREG2, CRYM, CTNNAL1, CTSV, CYYR1, DAGLA, DBX2, EIF3I, EPHB3, FAM111A, FAXDC2, FGF8, G6PD, GLCE, GTF3C6, HMGN3, HSPH1, IRX3, KRT80, LINGO2, LRP11, LRRN3, MAP3K11, MAPK3, MAZ, MSRB3, NDUFS6, NDUFV1, NSMAF, OC90, OR1E2, PDCD10, PDK3, PIK3C2A, PPP1R16B, PPP1R3B, PPP3CB, PYCARD, RAB22A, RAF1, RCSD1, RDH14, RGS19, RPP21, SCAP, SHISA5, SLC2A9, SLC38A2, SPATS2L, SRRM1, SYK, TAF4B, TIAM1, TOPBP1, TRMT5, TSPAN4, TWF2, UBQLNL, USP49, UTP20, VPS45, ZNF503, ZNF770

Column: 1476-4598-12-70-S6.xlsx-c2_all_v3_1_symbols_7ARACNE_FAe-Unnamed_690
Genes (74): ADAM17, ADARB1, ADRB2, AGA, ALDH1L1, ANKH, ARPP19, BAIAP2, BCAR1, BEX4, C3, CLDN7, CLNK, CLPS, CPSF3, CTRL, CUZD1, CWC27, CX3CR1, DLG3, DLX1, ECT2, FAM117A, FAM131A, FAS, FBXW7, GDE1, GMPR, GNMT, GOT1, H2AC14, HSPA8, HTR1E, IFT27, ITSN1, LASP1, LBR, LRR1, MIA2, MLKL, MRPS26, NF1, NKAPD1, NPM3, NUCB2, P2RX1, PAG1, PARP3, PHF23, PNLIPRP1, PNPT1, RAB38, RASGRF1, REEP3, RGS6, RNF214, RPL32, RPS6KA2, RPS7, SEPTIN9, SIKE1, SLC44A2, SNX15, SPSB1, SYNC, TICAM1, TIMM21, TLE3, TMEM132E, TP73, UBR5, VSIR, WDR26, ZNF701

Column: 1476-4598-12-70-S6.xlsx-c2_all_v3_1_symbols_7ARACNE_FAe-Unnamed_691
Genes (73): ALDH9A1, AMIGO2, ANAPC1, AQP1, ARFGAP3, ARL8B, ATP2B1, BBS4, C3AR1, CACNA2D4, CBLN3, CCKAR, CCNA2, CFAP126, COL18A1, COL9A3, DLEC1, DNAJB12, DOCK10, DPP7, DZIP3, EHMT2, ERCC5, ERMARD, FBLN7, FHL2, FOXD3, GJA1, GNAO1, GOLGA8H, GPT2, IL6R, LCAT, LYSMD2, MAL, MAP3K7, MRPS2, MST1, MYBBP1A, NAA20, NEBL, OXCT1, PAIP1, PDGFRL, PDXK, PLA2G4A, PLAU, PLK4, PPP1R16B, PSMD10, PYCARD, R3HCC1L, RAD9A, RASGRF2, RBL1, REC8, RGS1, RPL23, RPL35, SLC35F2, SNAP91, SOX2, SP8, SPEG, SQLE, SSR1, STAT6, TRIM9, TSNAX, TSPAN6, TTC38, VMA21, ZMPSTE24

Column: 1476-4598-12-70-S6.xlsx-c2_all_v3_1_symbols_7ARACNE_FAe-Unnamed_692
Genes (72): ACOX1, ADNP2, ALKBH2, ALOX15, BCL9, CHTOP, CMA1, COMMD3, COX7B2, CXCL17, CYP26A1, DSP, EML5, EPOR, ERCC6L, FAM8A1, FAXC, GET3, GJB2, GPRC5A, GRIN1, GSDMD, HEXIM1, HOXA9, HRH4, IRF1, ISOC2, KCND3, KCNF1, KIF11, LARP7, LMO2, LRRC58, LZTFL1, MAFF, MATK, MDFIC, MNMIP1, MSH6, MUC5AC, NOP58, NRG2, NT5E, NUCKS1, ORC5, PARD3, PBX3, PIGF, PPID, RBL1, RDM1, RHOB, RPL9, RRP1, RUVBL2, SLC25A47, SLC39A4, SLC40A1, SPSB3, STAMBPL1, SYNCRIP, SYNE3, TAP1, TMED6, TMEM126A, TONSL, TOX4, TP53INP1, TRAPPC13, TRH, WAC, ZNF184

Column: 1476-4598-12-70-S6.xlsx-c2_all_v3_1_symbols_7ARACNE_FAe-Unnamed_693
Genes (73): ACOX1, ANKRD17, ANP32E, ATN1, BAZ1B, CD164, CDCA7L, CDK1, CGNL1, CKB, DCTN4, DDN, DDX24, DHRS1, EFNA1, FAM174C, FRG1, FUT4, GLRX5, GNB4, GRAMD1A, GRID2, H2BC21, HERC4, HLA-DPA1, HLA-F, HOXD12, HSPA8, HUNK, HUS1, ITGB1, ITPRIPL1, KCTD11, KIF11, KPNA6, MACIR, MAN1A1, MINDY1, MOB3C, MR1, MTHFD1L, MTSS2, NCAN, NME3, NPTN, NPY1R, NUP37, PTK2B, RANGAP1, RBMY1D, RNF138, S1PR4, SCML2, SMAD1, SPEF2, SPTLC2, SRP9, TAP2, TCEAL4, TCF20, TGFA, TJAP1, TNFRSF10B, TRHR, TRPC4AP, TUBA4B, TUBB6, USP1, USP15, VMO1, VPS26A, ZMYM5, ZNF684

Column: 1476-4598-12-70-S6.xlsx-c2_all_v3_1_symbols_7ARACNE_FAe-Unnamed_694
Genes (73): ACTR2, ADNP, AKIRIN1, ALOX12, APPL2, ARID4B, ARSJ, BAP1, BCL9, BLVRA, BMP4, C12orf57, CARD19, CMC1, CMTR2, CSNK1G3, DGKD, DNAJC9, DPYSL3, EFCAB12, ELOC, ENDOG, EPAS1, ERH, FGF13, FMOD, GAL3ST1, GET1, GLUL, GPR87, GRIK5, HNRNPA1, ICMT, IGFBP2, IL1R1, ING3, KDM2B, KDM3A, LACC1, LDLR, MFNG, MILR1, MISP, MRE11, MRPL44, MVK, MYLK2, NAT1, NAV2, NECTIN1, NFATC3, PARK7, RXFP1, SACS, SCIMP, SERTAD4, SMG5, SNX3, SNX31, SPAST, SSR1, STAG3, TCF7, TLCD5, TNFRSF11A, TPK1, TRAF3IP3, TRIO, TULP3, VSIG10, WDR47, ZDHHC17, ZSWIM5

Column: 1476-4598-12-70-S6.xlsx-c2_all_v3_1_symbols_7ARACNE_FAe-Unnamed_695
Genes (74): ABHD10, ABTB2, AFP, ASB5, ASGR2, C11orf71, CAMK1D, CCNO, CDC14B, CDS1, CEBPB, CEP20, CNKSR1, COL20A1, CRKL, CSF1, DMTF1, DRC9, EGLN1, ELOB, EMP3, EXOC6, EXOSC7, F2RL3, FOXA2, GNPAT, H6PD, HMGN2, IL1R1, ITGA1, JARID2, KIF5C, KPNA1, LYRM4, MACF1, MAD2L1, MCUR1, MIER2, MTNAP1, MYC, MYOD1, NDUFB7, NID1, NIFK, NPS, NRXN1, PACSIN1, PKP2, POLD2, PPA2, PPP1R16B, PRAF2, PRAME, RANGAP1, RSPO3, RTTN, SFXN2, SLC12A6, SLC26A7, SMAD4, SMARCB1, SNCAIP, SPDYE1, TASOR, TCF7, THAP12, TRPC3, TUBA3D, UFSP2, XRN2, YWHAG, ZNF18, ZNF23, ZNF473

Column: 1476-4598-12-70-S6.xlsx-c2_all_v3_1_symbols_7ARACNE_FAe-Unnamed_696
Genes (71): ABI2, ANXA2R, ARHGAP44, ARID1A, ATAD3A, AVEN, BTK, CCDC185, CCND2, CD151, CLEC7A, COCH, COXFA4L2, CREB3L4, DDX11, DDX19A, DECR1, DLG2, DOCK8, DSN1, EDF1, ENOSF1, ETAA1, FRK, GCGR, H4C2, HNRNPL, IFIT1, IMPDH2, LAMTOR5, LRPPRC, MAN1C1, MCM2, MINDY2, MISO1, NAGK, NBPF8, NCKAP1, NPM3, OPN1LW, P4HA2, PAK2, PDK1, PENK, PLA2G4A, PLCB1, PMEL, PNMA2, PNPT1, PPIL4, PSRC1, PSTK, PTGER4, PTPN9, RIN1, SERINC1, SLC13A1, SLC38A1, SLC39A12, SNRPG, SOX15, SSR1, STIP1, SUCLA2, TEAD4, TGFB1, TRMT5, TRPC6, VPS26C, YWHAH, ZMYND12

Column: 1476-4598-12-70-S6.xlsx-c2_all_v3_1_symbols_7ARACNE_FAe-Unnamed_697
Genes (71): ABHD5, ANO6, APRT, ARMH4, BPIFA3, C6orf89, CACNG1, CCDC80, CDKN1A, CFAP73, CHMP1B, CHST15, COASY, CTDSPL, CTTNBP2, DCBLD2, DENND5A, EIF2AK1, EIF4H, EMILIN1, ERAP2, F13A1, FGF2, FOXO4, GBX2, GOSR1, GTPBP10, H2AC18, HSPA8, IDE, KCNAB1, KCNG3, KRTAP4-7, LAMC1, LFNG, LIAT1, LIPG, MTFR2, MXI1, MYL12A, NCBP2, NEDD9, NKG7, NR3C1, OPN1SW, PABPC1, PCGF5, PIAS3, PIGP, PPHLN1, PPP2R1B, PRAF2, PROM1, RGR, RHOH, RPS18, RSRP1, SLC25A37, SLC36A4, SPINK13, TEC, TFAP4, TMEM167A, TMPO, TSHB, TSPAN13, YAF2, ZAP70, ZIC5, ZNF212, ZNF701

Column: 1476-4598-12-70-S6.xlsx-c2_all_v3_1_symbols_7ARACNE_FAe-Unnamed_698
Genes (71): ART4, ATRN, BAZ2A, BOP1, CACNB3, CLDND1, CLTC, COL25A1, CRTC3, DPH3, DYRK2, ECT2, ETFDH, EZH2, FAM234B, FAM76A, FOXI1, FOXJ3, GAREM1, GBX2, H2AZ2, HOXC11, IFI44L, IL1RAPL1, IQCB1, KCNH3, KIF21B, LRBA, LSM14A, NID1, NUDT6, PAIP1, PCOLCE2, PEA15, PID1, POLE, PRELID3A, RAMP1, RCC2, RGS1, RHOT1, RIN2, RNF222, RPAIN, RPS14, RRAGA, SCARA5, SDR16C5, SEMA3E, SEPTIN8, SESN3, SF3B6, SLC2A8, SLC35D4, SLCO2A1, SNRPA1, SPRED1, STARD3NL, STIP1, TCF7L2, TENM2, TFAM, TJP3, TLR1, TMED5, TMEM175, TNFSF11, TSHR, TSLIG3B, USO1, YPEL3

Column: 1476-4598-12-70-S6.xlsx-c2_all_v3_1_symbols_7ARACNE_FAe-Unnamed_699
Genes (72): A2M, ABCE1, ADD2, AKAP10, ANKRD10, ATP13A2, ATXN1, BCL2L13, C5, CBX2, CCDC42, CD8B, CDON, CLDN1, COLEC12, DBF4, DLX2, DNAJB1, DNASE1L2, ELAPOR1, GEMIN2, GLO1, GNA13, GPR137B, GPR162, H2AC11, HIC1, HNRNPL, ICAM2, IGFBP7, ISL1, ITIH3, LPAR6, MAP1LC3B, MICU2, MRI1, MRPL57, MRPS31, MYH9, NELFCD, NR2E1, NUDT6, NUP50, PASK, PFN1, PGM3, PNMA8B, RCL1, RCN2, REC8, RGS2, RIPK4, RIPOR2, RPLP0, S100A10, SERPINF1, SHFL, SP3, SPOP, STK38, STXBP3, SYNCRIP, TLR2, TMF1, UBL3, USP4, VDAC3, VLDLR, WBP2, WNT10B, ZMYM2, ZNF567

Column: 1476-4598-12-70-S6.xlsx-c2_all_v3_1_symbols_7ARACNE_FAe-Unnamed_700
Genes (72): AADAC, ADAM10, ADH1C, ANTXR2, ARHGEF7, ARL1, ASPA, BCLAF1, C11orf52, C9orf78, CD2BP2, CDC16, CDC50A, CDKN1C, CLGN, CNRIP1, CS, CSNK2A1, CWF19L1, DSP, FANCM, FCGR2A, FNDC1, GIMAP5, GMNN, H2AZ1, HINT1, HMGCL, HNRNPA1, IDI1, IFI35, JTB, KCNA2, KIF18A, LASP1, LNPK, LRR1, LYPLA1, MFSD6L, MPV17, MX1, NCAM2, PDAP1, PIP5KL1, POLD3, PROM2, PSD4, PTGER3, RASSF1, RGS4, RIN2, RNF7, RPL13, SAMD4A, SH3BGRL3, SIX3, SLC25A37, SP3, SPAM1, STRAP, TACSTD2, TAF6, TAPBP, TLCD2, TLR3, TMEM185B, TMEM63A, TMEM64, TMEM88, TNFRSF8, TPR, ZNF496

Column: 1476-4598-12-70-S6.xlsx-c2_all_v3_1_symbols_7ARACNE_FAe-Unnamed_701
Genes (74): ACADSB, AMFR, ANKRD6, APIP, ARRB2, ASS1, C5AR1, CFHR4, CFL1, CHRNB2, CLASP2, COPS9, CST6, CX3CR1, CYTL1, DAAM2, DCTN5, DDX49, DIO2, ERLIN1, EVA1A, FBXW7, GALNT1, GHRH, GLRA3, H2AC6, H2BC15, HGS, HLA-DRB4, HNRNPM, HOXD9, IFIT1, IL10RB, IL24, ING4, LARS1, LRRC4C, MCM2, MCMBP, MEIOC, MYH2, NKX2-2, NUP153, ODC1, ORMDL1, PARP9, PGRMC1, PIK3CA, PLXNC1, PPP1R26, PTGFR, PTP4A1, RABIF, RAD54L, RBM4, RGS19, RGS7, RHOBTB3, SCARA3, SERINC2, SHFL, SMCHD1, SMPDL3A, SOWAHA, SRSF3, STK11, SYNJ2, TALDO1, TDP2, TGFA, TIAM1, TLR4, TPT1, ZDHHC6

Column: 1476-4598-12-70-S6.xlsx-c2_all_v3_1_symbols_7ARACNE_FAe-Unnamed_702
Genes (72): ACADVL, AKR1C2, ALDH5A1, ATAD3A, ATP8A1, BMI1, C12orf56, C1S, CBX7, CDCA7, CDK5RAP3, CENPC, CETN2, CLIC4, CYP4F8, DGKI, EBNA1BP2, FGF2, FIRRM, FOXK2, GRTP1, HACD3, HDAC1, ICOSLG, INO80C, IRX4, ITSN2, JUND, KCNN3, KCTD2, KRTDAP, LIMD2, MTFP1, NOC3L, NOM1, OPN1MW2, OPRM1, PIGK, PPIH, PPIP5K1, PPP5C, RAB25, RDH14, RGS12, RNASET2, ROR1, RPL27, RRP15, RUNX1, SEC61B, SEMA5B, SLC25A14, SLC44A1, SMAD7, SMARCD3, SMG7, SPEG, SQOR, TLR5, TOMM70, TOP3A, TPCN1, TRA2B, TRAF7, TRIP10, TSPAN31, UQCC1, USP6, VAV1, WDR17, WSB2, ZNF641

Column: 1476-4598-12-70-S6.xlsx-c2_all_v3_1_symbols_7ARACNE_FAe-Unnamed_703
Genes (72): ABCB10, ABCC3, ABTB2, C1GALT1C1, C1QA, CAB39, CAV2, CCN1, CDC27, CDKN1A, CEP57, COPS3, DHRS2, DTL, DYRK1A, EIF4A1, ENSA, EVA1A, GABARAP, GDAP1, GMNN, GRIK3, HLF, ILF3, ITGB3BP, KDM3A, LAMA2, LRIT1, MFAP4, MORF4L1, MTHFD1, NBL1, NLRP2, NR1I3, NUDT5, OPRD1, OR4F29, PATE4, PAX5, PIMREG, PNRC2, POLE4, POLR1A, PRMT3, PTGDR, RAB27A, RAB2A, RANBP9, RAPGEF4, RHO, RRM1, SACM1L, SAMD4A, SEC31A, SESN2, SETD1B, SLC20A1, SLC35B2, SMC1A, SNORC, SSBP1, STK26, STON2, SYNJ1, TICRR, TIPRL, TMEM150C, TMF1, TRMT6, UCK2, USP9X, VPS13C

Column: 1476-4598-12-70-S6.xlsx-c2_all_v3_1_symbols_7ARACNE_FAe-Unnamed_704
Genes (69): ABCB10, ACADSB, ACAP1, ADGRG6, AHNAK2, AKIRIN2, ALDH18A1, ANAPC10, ATF4, BMPR1A, BRCA2, CCK, CDK7, COL2A1, DDB1, DDX51, EIF3K, ERBB4, ERG28, FBXL5, FBXO38, GALNT7, GLT8D2, GTF2H3, H3C3, KLF3, KRT17, MAF, MAGI1, MB21D2, MCM6, MFRP, NOS2, NSMCE1, NUDCD2, P4HA3, PCF11, PCK1, PIGH, PIGR, PKD2, PRPS1, PSMG2, PTPN2, RAB11FIP1, RAB23, RAB4B, RAB7B, RAD51AP1, RAPGEF2, RBM34, RCAN3, RFLNA, RLN2, RNASEH1, RPS12, SDCBP2, SEC22C, SNIP1, SPTBN2, STAT5A, TNFAIP3, TREX1, UPK3B, USP15, VCL, ZBTB38, ZNF319, ZWILCH

Column: 1476-4598-12-70-S6.xlsx-c2_all_v3_1_symbols_7ARACNE_FAe-Unnamed_705
Genes (71): AAMDC, ACTR1A, ADAM9, AKAP11, ALPI, ATF5, ATG12, ATG4B, ATIC, ATP6V0E2, BHLHE41, C1QB, C6orf89, CAMK2B, CCND1, CDK20, CEACAM5, CEP250, CHCHD7, CPT1A, DMTN, DTYMK, EDARADD, EIF2AK4, EIF4G3, FAM43A, FBLN1, FKBP11, FKBP4, FYRD1, GSK3B, HECTD2, IER2, IRX5, ITPRIP, JPT1, KCTD11, KITLG, LGALS14, LMAN2, LMNA, LRRC41, MEIS1, MPP3, NCKIPSD, NENF, NOC3L, NOP56, PDE8A, PDSS2, PLAA, POP1, ROCK1, RTKN, RUBCN, SIM2, SLC37A3, SNRPG, TBK1, TECPR2, TIPE1, TMEM229B, TMEM63C, TOE1, TVP23B, UBE2D2, USF2, WDR33, WLS, ZNF302, ZNF746

Column: 1476-4598-12-70-S6.xlsx-c2_all_v3_1_symbols_7ARACNE_FAe-Unnamed_706
Genes (68): ADRA1A, ANKMY1, ARHGEF15, BCL2L1, C1QC, CAVIN3, CCNB1, CDK16, CHMP3, CMBL, CWC25, DNAJC14, ENTREP3, ERF, FFAR4, GGPS1, HACD1, HDGFL3, HRAS, IFIH1, ITGB1, KLF8, LSM10, LSM6, LST1, LTBP1, MCM7, MNT, MORF4L2, MTMR1, MUTYH, MYO1D, NIPSNAP1, NPM2, NPTX1, NUP153, OPN1SW, PATJ, PDE4A, PELO, PIGL, POU2F2, POU5F2, PRP4K, PRRX2, RAB1A, RBBP9, RBCK1, RBX1, RSF1, SART3, SCNN1G, SIK1, SLC11A2, SLC39A14, SP100, TAB2, TBC1D8, TSEN15, TUBB2A, UHRF1, USP34, WNT3, ZC3H15, ZCRB1, ZKSCAN8, ZNF296, ZZZ3

Column: 1476-4598-12-70-S6.xlsx-c2_all_v3_1_symbols_7ARACNE_FAe-Unnamed_707
Genes (72): ABCE1, ADRA1B, AMIGO1, ARF6, ATXN10, BIN1, BTNL9, C1S, CCDC174, CD68, CLCN6, COA7, COL12A1, CTDSPL2, DHRS3, DYNLRB1, FDX2, FLT1, FTH1, FUT1, GADD45A, GAS2L2, GATB, GIMAP5, GJD3, GTF2A2, H1-3, HTRA3, ISOC1, KIRREL1, KPNA3, L2HGDH, LRG1, MAFF, MCM4, MED1, METTL16, NELL2, NFKB2, NUDT4, PANX1, PER2, PIK3CB, PKP4, PPP1R14B, PRAC1, PRKCB, PTGER3, PTGS1, RAP2A, RASSF4, RHEB, RNPEPL1, RPS6KA1, SACK1H, SKA1, SLC29A1, SLPI, SMURF2, SP4, SPAG4, STARD7, SUV39H2, TBC1D5, TLCD3A, TMEM151A, TNNT1, WRAP73, ZEB1, ZNF280D, ZNF365, ZNF521

Column: 1476-4598-12-70-S6.xlsx-c2_all_v3_1_symbols_7ARACNE_FAe-Unnamed_708
Genes (73): ACACA, ADGRA3, ADHFE1, ADPRM, AMH, AP2A1, APBB1, ARFGAP2, ARHGEF37, ATP6V0C, BID, BLMH, C2, C5orf34, CAST, CBLN4, CCL3, CEPT1, CHSY1, CLXN, COPB2, CTSG, DHRS3, DICER1, DNAAF5, ELMOD2, EMCN, GEMIN5, GNL2, GOLPH3, GPR137C, HSPBAP1, IRAK1, IRX5, ITFG1, LAP3, LARS2, LECT2, LRRC42, MAF, MAP2K5, MAP6, MARCHF9, MAST3, MIA2, MMP3, MR1, NCKAP1, NFYB, NRIP1, NRTN, NUP43, ORC5, PIKFYVE, PNO1, PPM1F, PRDX3, PTP4A3, PTPN11, RALBP1, RPS6KA2, SKP2, SMNDC1, SSTR2, STAMBPL1, SYPL1, TCOF1, TEX261, TNS2, VCAN, ZNF559, ZNF79, ZUP1

Column: 1476-4598-12-70-S6.xlsx-c2_all_v3_1_symbols_7ARACNE_FAe-Unnamed_709
Genes (69): AP3B1, ARIH2, ASPHD2, ATXN7L1, B3GNT5, CCDC117, CCHCR1, CD2AP, CDK9, CDKN1C, CYRIB, DNAAF19, DNAI1, DNAJA4, DSTYK, FAABTP, FKBP11, FXR1, FYB1, FZD5, GGT5, GPR179, GSTM2, H2AC16, HNRNPM, JTB, KCNN2, KRT12, LDLRAP1, LHFPL3, LMNA, LTA4H, MAP2, MAP2K4, MAP2K6, MARVELD2, MINPP1, MLNR, MMP1, MOK, MSH2, MXD4, NDUFS8, NPY2R, OR51E2, PANK3, PHTF1, PLSCR1, PREP, PUS3, RMC1, RNF121, ROGDI, RPAP3, RPS6KA3, RUFY3, SDAD1, SFRP1, SH3BGR, SLC40A1, SRRM1, SS18L2, SSPN, TPP2, UBA7, ZCCHC24, ZHX2, ZNF292, ZNF358

Column: 1476-4598-12-70-S6.xlsx-c2_all_v3_1_symbols_7ARACNE_FAe-Unnamed_710
Genes (69): ADH5, AGPAT5, APH1A, ARHGEF5, ATF3, BCAS3, BDKRB1, C16orf89, CAPN2, CCDC85B, CDC37, CKAP2L, CMSS1, CREB3L2, CSF1, DCP1A, DLC1, ECHDC3, EFCAB14, ELFN2, ESRRA, FAU, FBXO28, FGF9, FSCN3, FZD7, GRIFIN, H4C1, HK1, HNRNPU, HPRT1, IFNB1, ITGB5, KCNMA1, LARP1, LDB2, MDC1, METTL8, MRPL30, MUL1, MYBL1, MZT1, OSTM1, PAG1, PDCD6, PPP1R37, PPP2R1B, PPP2R5E, PRSS12, PTPRK, RASGRP4, RBM23, REEP3, RNF114, RPS29, SEPTIN6, SSBP3, STAC2, SUSD6, TBX5, TLK1, TPR, TRNT1, UFL1, USE1, VAMP7, WDR43, XPR1, ZNF286A

Column: 1476-4598-12-70-S6.xlsx-c2_all_v3_1_symbols_7ARACNE_FAe-Unnamed_711
Genes (71): ADAM17, AMOTL1, AP1S2, ARF4, ARHGEF3, ARHGEF6, AS3MT, ASCC2, ASNS, ATF5, ATP5F1C, BDKRB2, BRSK1, C1orf216, C3, CASP8, CCR1, CCT3, CDCA7L, CHST8, DAB2, EEF1AKMT3, EFNA5, ELOC, EMC9, EPAS1, ERICH5, FLRT2, FOXN3, GCLC, GPANK1, GRK1, KLK4, LRRC37A2, LRRC37B, LTBP2, MARCHF6, MC4R, MS4A6A, MTG2, MTSS1, MYO9A, NEUROD2, P2RX4, PGM3, PHLDA1, POLE, PPDPF, PRRC2C, RASGRP3, RCOR2, REST, RSRC2, RTKN2, RUSF1, SCN1A, SERINC3, STAT6, SUCLG1, TEX264, TM2D1, TNRC6A, TRIM25, UBL4A, USP34, VAV1, VPS37D, WDR74, XDH, ZNF138, ZNF618

Column: 1476-4598-12-70-S6.xlsx-c2_all_v3_1_symbols_7ARACNE_FAe-Unnamed_712
Genes (72): ACTL6A, ARL5B, ATP6V1H, BACH1, BARHL2, CCDC92, CEP85L, CNOT3, DDX11, DEAF1, DNMT1, DNTTIP2, EEIG1, EFEMP1, ESF1, FBXO36, FBXW10, FYCO1, GAB2, GALNT1, GATA3, HSP90B1, IFT25, IL17RA, KAT2B, KCNB1, KLF9, KMT5A, LAIR1, MAP3K9, MAST1, MBD4, MT2A, NAA25, NCKAP5, NDRG1, NDUFA5, NFKBIL1, NIPSNAP2, NR1D1, PLA2G5, PODXL, PPOX, PPP2R3B, PSKH1, PSMG1, PUM2, RANBP9, RCN2, RPA1, RPL4, RUVBL1, SAA1, SLAIN2, SNAPC3, SOX9, SPSB3, SUMO2, SVBP, TBC1D1, TCF7L1, TFEC, THTPA, TMED3, TMEM65, TRIB3, TSLIG3A, TSPAN1, UMPS, VILL, VIP, ZGRF1

Column: 1476-4598-12-70-S6.xlsx-c2_all_v3_1_symbols_7ARACNE_FAe-Unnamed_713
Genes (72): ACHE, ACP5, ACTMAP, ADCK2, AKAP12, AMHR2, ARHGEF25, ARPC2, ATF6, B4GALT5, BORCS8, BUB3, CAV1, CFDP1, COL1A2, CTSS, DCAKD, DNAJC4, EEF1E1, FBXO11, FDXACB1, FOXM1, GFOD2, GMEB1, GNA14, GNAS, GTSE1, HES7, HMMR, HNRNPH3, HSPE1, JOSD1, KCNAB3, KCTD3, KDM6A, KIF1C, LHX4, LTBP1, NAPRT, NASP, NCOA6, NEXN, NINJ1, PAQR7, PCGF2, PCNA, PLEKHF2, POR, PPID, PSMC2, PTTG1IP, RAD23A, RIBC2, SCT, SECISBP2L, SFPQ, SLC16A8, SLC26A3, SLC43A3, SSU72, TFRC, TJP1, TM2D1, TMBIM6, TNS4, TRAF2, UPK3A, UQCRC2, USP16, USP7, VIPR1, ZNF573

Column: 1476-4598-12-70-S6.xlsx-c2_all_v3_1_symbols_7ARACNE_FAe-Unnamed_714
Genes (73): ACOD1, AIF1L, ALOX15, ARHGAP45, ARID3B, ATG2A, BORA, C4BPA, CDCA5, CFL2, CLTB, CYP2J2, DDA1, DDR1, DHRS9, EAF2, EFHC1, FAM43B, FANCF, FKBP1B, GPD1, GTF2E1, HLA-F, HNRNPDL, HSD17B12, IFITM3, INTS13, ITGA1, ITM2A, KCNQ1, KRTAP3-2, LGALS9, LMOD1, LPGAT1, MCM4, MIS18A, MRPL58, NGDN, PCMTD1, PDGFB, PFDN6, PSG7, PTPRE, RASGRP1, RPS27A, RUNX2, SASH1, SCTR, SEMA4C, SEPHS1, SEPHS2, SERPINE1, SFT2D2, SGK1, SLC6A8, SRPRB, ST8SIA4, STIL, SYT17, TLE5, TMEM256, TMEM59, TRAF3, TXNDC17, URI1, VAT1, VIPR2, ZBTB11, ZIC4, ZNF227, ZNF680, ZPR1, ZSWIM5

Column: 1476-4598-12-70-S6.xlsx-c2_all_v3_1_symbols_7ARACNE_FAe-Unnamed_715
Genes (70): AKIP1, ARL1, ATP1B2, BLZF1, CARD19, CCL2, CDH11, CDK1, CEP68, CH25H, CKMT2, CPNE1, CREB3L4, DAGLA, DCLRE1C, DMD, ENTPD1, ERCC6L2, FAM111B, FAM89B, FRA10AC1, GLMP, GNG10, GPI, HDAC4, HHEX, HNRNPA2B1, KDM6A, KRTAP2-1, LAMTOR3, LIG4, MED8, MICOS13, MSMO1, NACA, NFKBIA, OLFML2A, OTX1, PAICS, PCMTD2, PDZD2, PISD, PITHD1, PITX1, PLAGL2, PLCE1, PLLP, PPM1A, PSMD1, PTEN, PTGES, RBCK1, RP2, RPA2, RRP1B, SARAF, SERPINB8, SH3BGRL, SMR3A, TCP1, TIGD5, TKT, TMEM9B, TPD52, TRAF6, UBE2B, USP47, WSCD1, ZFHX3, ZNF320

Column: 1476-4598-12-70-S6.xlsx-c2_all_v3_1_symbols_7ARACNE_FAe-Unnamed_716
Genes (70): ABCA5, AMMECR1, BID, BPTF, BUB1, C1QBP, C4A, CA14, CACNA2D2, CCL3, CITED1, CLDND1, CLN3, CLPX, CMIP, CMKLR1, CNOT7, COPA, COQ10B, CXCR4, DICER1, DSN1, EFNA1, EHD2, EIF2A, EIF3G, FADS3, FAM76A, FGF11, FHL1, GOLGA8B, IL6ST, KATNAL2, KCTD17, KCTD2, KDM6A, LGI4, LRRN3, MARCHF7, METTL26, MTUS1, MXD4, NAT2, OLFM4, PARG, PAX8, PDE10A, PHF1, PRDX1, PRKCH, PRSS8, PTPN18, RAB5C, RAD51, RAMP1, RNF146, RPS17, RPS6KA5, SARNP, SFXN3, SLC25A39, SNX30, SPA17, SYP, TSPAN12, TUFT1, XPO7, XRCC4, ZHX1, ZNF385C

Column: 1476-4598-12-70-S6.xlsx-c2_all_v3_1_symbols_7ARACNE_FAe-Unnamed_717
Genes (70): ABHD17C, ACTR3B, ADAMTS8, C4BPA, CCL3L1, CCND3, CCR10, CDC42SE2, CFAP263, COMMD10, CPE, CWF19L1, CYP2A6, DDAH2, ELANE, EPS8, ERBB2, EXOC5, FA2H, FEZ1, GALNT7, GFRA1, GPRC5B, GTF2E1, H4C2, HDAC1, HNRNPDL, HTT, HYCC2, ICOSLG, ITGAM, LEPROTL1, LPAR4, LRIG3, LTBP3, MAPKAPK3, MSH6, NPC1, NSRP1, NUFIP1, OR5H6, OTULINL, PCDHB13, PCOLCE2, PDE4A, PJA2, PPARA, PPP1CB, PSG1, RCN2, RPP14, RPRD1A, RSL24D1, S100A6, SENP7, SHFL, SLC12A9, SLC36A4, SLC9A5, SREK1, STAG1, TIRAP, TKFC, TMEM45A, TUBB4A, UBE2L6, UCK2, USP21, USPL1, WFS1

Column: 1476-4598-12-70-S6.xlsx-c2_all_v3_1_symbols_7ARACNE_FAe-Unnamed_718
Genes (71): ABCA5, AJUBA, ARFGAP3, ARL4D, ARL8B, ASB2, ASPRV1, ATAD1, BRF2, BZW2, C1orf21, CAPZA1, CCL4, CKS1B, CNFN, COPRS, COPS7A, COPZ2, CREM, CSF1, CYB5A, ELMOD1, FAM241A, FBLN5, FGFRL1, GCDH, GJC1, ITGB8, KCNH4, KHDRBS1, LCORL, LRRC17, MARCHF6, MBL2, MMP19, MTSS1, NEIL3, NUP160, OR5H2, ORC2, PANK2, PDE6D, PGRMC1, POP7, PPP1R9B, PRKCA, PSMA5, PSMD2, PSMD5, PTRH2, RLN2, SCD5, SIKE1, SLC25A36, SLC6A1, SOX7, SPEG, SREBF2, TAF2, TBC1D3, TES, TGFB1I1, THBD, TLE1, TNNT3, TSC2, TXNRD1, UGP2, USP31, WDCP, ZFP36L2

Column: 1476-4598-12-70-S6.xlsx-c2_all_v3_1_symbols_7ARACNE_FAe-Unnamed_719
Genes (73): AGFG2, AQP5, ARHGAP21, ASB7, BCL3, BRD8, C4BPB, C8B, CCL5, CD59, CDH13, CEBPZ, CNIH4, CROT, CUTC, DBF4, DLGAP5, EBNA1BP2, EEF2, EXOSC3, GINS3, GMCL2, GPR101, GRSF1, H2BC21, LAD1, LAPTM5, LGALS9, LRRC1, LRRC58, MAPT, MIF, MOCS2, MSC, NACC2, NALF1, NCSTN, NKX6-2, NME7, OR4K5, PAIP1, PARP3, PDZK1IP1, PHLDA1, PMVK, POLR3C, PRAC1, PRAMEF4, PRR11, PRUNE1, PSME3, PTGER3, PTPRCAP, RAD54B, RAN, RAPGEFL1, RIF1, SENP5, SFPQ, STARD7, SUPV3L1, TAF6L, TIMM10B, TMEM35A, TP53I13, TRMO, TTC32, TXNL4A, UBE2V2, UNG, ZBTB7C, ZNF652, ZPLD1

Column: 1476-4598-12-70-S6.xlsx-c2_all_v3_1_symbols_7ARACNE_FAe-Unnamed_720
Genes (68): ADD3, ADRB3, ALG8, ALOXE3, ARIH1, AUH, BZW2, C4orf33, C5, CAPN5, CCL7, CDK10, CEACAM20, CEACAM6, CEP104, COL12A1, COL4A4, CSF3, CSTF1, CYP24A1, DAZAP1, DDX39A, DDX50, DNAJC14, DOLK, DUSP4, FMO2, GIMAP4, GLB1, GNAO1, GNB5, HDAC11, HERC1, HSPA13, IL15, IL2RB, ISG15, KISS1R, LLPH, LTA4H, MCTS1, METTL27, MICU2, NDUFB11, OARD1, OR51G1, PA2G4, PCCA, PEA15, PIR, POLR1C, PRIM2, PRRC2B, PTPRT, RASSF7, RP2, RUNX1, SARNP, SLCO2B1, SMC3, SPANXD, SQLE, SRD5A3, TRIM22, TSPAN7, TTLL6, UAP1L1, WDSUB1

Column: 1476-4598-12-70-S6.xlsx-c2_all_v3_1_symbols_7ARACNE_FAe-Unnamed_721
Genes (68): ACTL6A, ADAM15, ADAM19, ADARB1, APBB1IP, ARHGEF10, CCL11, CCT7, CDH20, CFB, CLDN14, COL4A6, CTBS, DEFA1B, DLG5, DLX3, DNAH2, ECE1, EIF4E, ERGIC2, ESF1, ETV1, FBXW12, FIGNL1, FLT3, GUCD1, H2AC25, HELZ, HK3, HLA-C, HMGB1, HPS3, KTI12, MAPKAPK2, MCM8, MCUB, MMGT1, MNAT1, NKAIN2, NUSAP1, OR51B4, ORC5, PCP4, PDCD10, PIF1, PIGF, POLR2J, PPM1H, PPP1R14B, PRAF2, RHOBTB3, RIPK2, RPGRIP1L, RPL31, SERTAD2, SLC31A2, SPDYC, TAF11, TANC2, TJP2, TNPO1, TOPORS, TTLL12, UCHL1, WBP1L, WWP1, YIPF5, ZHX2

Column: 1476-4598-12-70-S6.xlsx-c2_all_v3_1_symbols_7ARACNE_FAe-Unnamed_722
Genes (68): ADAM12, ARLN, ASCC1, ATP5F1D, BMAL2, BNIP3L, CBLN4, CBX7, CCL16, CDCA4, CHAD, CHCHD4, CLEC4F, CLN8, CMTR1, CMYA5, CNIH1, COA3, CSE1L, CYP39A1, CYTL1, DEFB4B, E2F8, EDN3, EEF1A2, ELAPOR1, ENOX2, EYA2, FGF11, FGFBP3, FZD5, GADD45A, GAST, HPCAL4, KIDINS220, MATN2, NIPSNAP2, NOB1, NPHP3, OR51B2, OTX1, OXNAD1, PHYHIP, PIGL, PKP4, PLSCR1, RAD51C, RAI2, RCOR3, REL, RHEB, RNF6, RNPS1, RPS27A, SH2B1, SLC1A5, SLC6A6, TEAD4, TIAL1, TMEM150C, TMEM60, TNFAIP3, TRA2A, TRAP1, USP30, ZFAND1, ZNF319, ZRANB1

Column: 1476-4598-12-70-S6.xlsx-c2_all_v3_1_symbols_7ARACNE_FAe-Unnamed_723
Genes (66): AASDHPPT, ABCB7, ADAM18, ADAMTS8, ALDH5A1, ANAPC1, ANP32A, B4GALT5, BAIAP2L2, C17orf100, CCDC47, CCL17, CDK6, CHM, CMSS1, DCPS, DEPDC1B, ECHDC2, EDEM1, EMP3, GEMIN6, GOLM1, GPD1L, HAND2, HLTF, HPS6, IVNS1ABP, KLHL32, LDHB, LLGL2, MAP2K3, MORF4L2, MPO, MRPL13, MSRB1, MT1A, MT2A, NAXE, NCOR2, NDUFB6, NKIRAS2, NOP58, NUDCD1, OPTN, OR52N1, P2RY6, PC, PES1, PTTG1IP, QSER1, RXFP3, SCAF1, SETMAR, SGF29, SLF2, SNX16, SPECC1L, SPIN4, TRH, TRIAP1, WDR20, WDR43, WDR44, ZMIZ1, ZNF442, ZNF790

Column: 1476-4598-12-70-S6.xlsx-c2_all_v3_1_symbols_7ARACNE_FAe-Unnamed_724
Genes (68): AP5M1, ARL16, ASXL1, ATAD3B, C6, CCL19, CCL2, CDCA5, CERS2, CFDP1, CMAS, CXCL6, DACT2, DCTPP1, DDX21, ELAVL1, ETV7, FBXO44, FHAD1, FNDC1, GBP7, GLE1, GLT8D2, GRPEL1, HSF5, ILF2, IP6K2, KSR1, LEFTY2, LRRC42, MAP1LC3B, MIMS1, MTFR1, MYC, NDUFAF2, NDUFB2, NR2E1, NRP1, NUCLEOLIN, OR4F5, PDE7B, PGGT1B, PIP4K2B, PLEKHG3, PLK2, PLK4, PRICKLE1, PRL, PRMT1, PSENEN, RFTN1, RPN2, RPS7, SDC1, SIM2, SIPA1L2, SLC35A3, SLC40A1, SMS, SPON1, TALDO1, TOB1, TRIM37, TTC32, USP6, VTI1B, WNK4, ZCCHC12

Column: 1476-4598-12-70-S6.xlsx-c2_all_v3_1_symbols_7ARACNE_FAe-Unnamed_725
Genes (67): ADAR, AOC2, ATMIN, BUB1B, CALCOCO2, CCL20, CDK19, COBLL1, CPLX2, CSTF2T, CUL4A, DAZAP2, DDX56, DNAI7, DOCK4, ELAVL1, ETNK2, FOXD2, GATA6, GP9, GPC5, H4C4, HADHB, HCLS1, HGFAC, HNMT, HS3ST3A1, IL6R, KLHL5, KNL1, KYNU, MARCHF7, MDM2, MPLKIP, MS4A4A, MTBP, NDRG4, NR6A1, NUP85, OR2A4, PCF11, PCNA, PGK1, PIAS2, PMP22, PPP2CA, PROX1, RAB5A, RALGDS, RBMS3, RIOK2, RIPK4, RNFT1, SC5D, SELENON, SIPA1L1, SLC7A1, SPIN1, STXBP3, SUPV3L1, TMEM106B, TMEM126A, TNC, TOP1, UFM1, VAT1, ZCCHC24

Column: 1476-4598-12-70-S6.xlsx-c2_all_v3_1_symbols_7ARACNE_FAe-Unnamed_726
Genes (67): ACOT7, AOC3, ARF3, ASAP3, ATF4, BRIP1, C1QB, C1orf53, CCDC117, CCDC38, CCL21, CD1C, COL4A5, DCK, DHH, DISP1, DMTF1, DNAJC6, DNMT3B, ELAVL3, EZH2, FAM131A, FSAF1, ITGB3BP, JPT1, KLF1, MC5R, MFSD6, MLKL, MSANTD3, MYO1E, NELFE, NSG1, OR4K1, PFDN4, PLEC, PSMC6, PTGER3, PTTG2, PZP, REV3L, RFC1, RGS14, RNF7, RPL3, RPS27A, RPS6KB1, RSL24D1, SEC62, SHKBP1, SMARCC1, SNAPIN, SNRPD3, SOX3, SPAG9, SRI, STARD13, STXBP5, SUSD1, TBC1D13, TBX2, TET1, THY1, TXN, TYMS, VAMP4, WAC

Column: 1476-4598-12-70-S6.xlsx-c2_all_v3_1_symbols_7ARACNE_FAe-Unnamed_727
Genes (62): AASDH, ACTN4, ADIPOR1, ALDOA, ANAPC5, ARHGAP9, ARL4D, ATG3, BMERB1, BTG3, CALCA, CAPZA2, CCL22, CENPK, CEP41, CRHR1, DCTN3, DPM1, EZR, GDA, GJA1, GPR4, HHAT, HIVEP3, HS3ST3B1, HSPH1, ICAM2, IL7, KRT6B, KTN1, LIN37, MOB1A, MYO18A, NEDD1, NFATC2IP, NME1-NME2, NOL10, NOLC1, NUP93, OR7E24, PARP2, PEX11B, PITPNC1, PLPPR1, PPP1R7, PROCR, RAP1GAP, RP2, SH3BP2, SHANK2, SNX5, SREK1IP1, ST8SIA1, SYPL1, TBC1D13, TBC1D31, TNFSF9, TNIK, TNPO1, TRIM41, WDHD1, ZFAT

Column: 1476-4598-12-70-S6.xlsx-c2_all_v3_1_symbols_7ARACNE_FAe-Unnamed_728
Genes (68): AIFM2, ALDH2, ANXA11, APOBEC1, ATP5MC3, BACH1, BTN3A3, C11orf87, C17orf58, CACNA1C, CACNG3, CALCB, CCL25, CDC42BPG, DCTN2, DDX52, DHRS9, DNAJC2, DRD2, DVL3, EIF3F, ERGIC3, GABARAPL1, GAP43, GDAP1, HROB, IL20RB, KCTD3, KYNU, LARP6, MAN2A2, MC2R, MPHOSPH9, MR1, MRPL39, NDFIP1, NECAP2, PALM2AKAP2, PDGFD, PGM3, PITPNB, POLR2G, QTRT2, R3HDM2, RAB3IL1, RP2, RUSC2, SALL1, SFXN1, SIAE, SLC12A9, SLC25A17, SLC39A3, SMARCA1, SMIM8, SPCS2, SYNGR2, TDRD6, TMEM150A, TRUB2, TSNAX, TYK2, UFM1, VIM, ZFYVE27, ZMAT3, ZNF468, ZWILCH

Column: 1476-4598-12-70-S6.xlsx-c2_all_v3_1_symbols_7ARACNE_FAe-Unnamed_729
Genes (66): ACER2, ADM2, AHSA1, ALG8, ANKRD49, APOL2, ARF6, ASNSD1, ATP6V1G1, ATRIP, BLZF1, BNIP3L, C1D, CD300E, CDK14, CERS4, CITED2, CREB3L2, CXCL6, DDR1, DENND5A, DISP2, DNAI1, DRG1, EBF3, ENTREP3, EPOR, FAAP24, FLAD1, GDI2, H2AX, KBTBD11, KCNJ8, KLK8, KRT7, LDAF1, LYPD6B, MDN1, MIP, MRPL15, MRPS18C, MTMR3, NAA38, NICOL1, NPDC1, NPRL3, OTUD5, PCF11, PSEN1, PTPRT, RAC1, RAD51C, RCC2, SDC2, STARD4, TBC1D2, TBC1D31, TMEM243, TMEM45A, TMOD2, TMUB2, TP53I11, TRPC4, UCP1, UTP18, YRDC
